Paper: PMC7321036 (part 2 of 2)
Gene lists read by software from the paper's tables and supplementary files (Rummagene). Names were converted to human gene symbols, whatever the organism studied; row order is not kept.

Column: mmc1.xlsx-PhosphoDataFiltered-Gene_Name
Genes (1817): AAAS, AAGAB, AAK1, ABCB1, ABCC3, ABCC4, ABCC5, ABCF1, ABI1, ABI2, ABL1, ABL2, ABLIM1, ABLIM3, ABR, ABTB2, ACACA, ACAP2, ACAT1, ACIN1, ACLY, ACSS2, ACTB, ACTL6A, ACTN1, ACTR8, ADAR, ADCY6, ADD1, ADD3, ADGRG6, ADGRL2, ADRM1, ADSS1, ADSS2, AEBP2, AFAP1, AFAP1L1, AFDN, AFF4, AGFG1, AHCTF1, AHNAK, AHSG, AIFM1, AJUBA, AKAP1, AKAP10, AKAP11, AKAP12, AKAP13, AKR1B1, AKR1B10, AKR7L, AKT1, AKT1S1, AKTIP, ALB, ALDH1A1, ALDOA, ALKBH5, ALOX12, ALPL, ALYREF, AMBRA1, AMOTL2, AMPD2, ANAPC1, ANK1, ANK2, ANKIB1, ANKLE2, ANKRD39, ANKRD50, ANKRD54, ANLN, ANP32B, ANP32D, ANXA1, ANXA2, ANXA4, AP3D1, APBB2, APC, API5, APPL1, ARAF, ARFGAP2, ARFGAP3, ARFGEF1, ARFGEF2, ARGLU1, ARHGAP1, ARHGAP21, ARHGAP23, ARHGAP29, ARHGAP31, ARHGAP32, ARHGAP39, ARHGAP5, ARHGAP6, ARHGEF11, ARHGEF12, ARHGEF17, ARHGEF18, ARHGEF2, ARHGEF28, ARHGEF39, ARHGEF40, ARHGEF5, ARHGEF7, ARID1A, ARID1B, ARID5B, ARK2N, ARL3, ARL6IP6, ARMCX4, ARNT, ARPC5L, ARPP19, ARRB1, ASAP1, ATAD2, ATF7IP, ATG2B, ATG9A, ATL1, ATL3, ATN1, ATP13A1, ATP13A3, ATP2A2, ATP2B1, ATRIP, ATRX, ATXN1, ATXN2, ATXN2L, AUTS2, BABAM1, BACC1, BAD, BAG2, BAG3, BAG4, BAIAP2, BAZ1A, BAZ1B, BAZ2A, BBX, BCAS3, BCKDHA, BCKDK, BCL10, BCL2L12, BCL2L13, BCL9L, BCLAF1, BCLAF3, BCOR, BET1, BICC1, BICD2, BIN1, BIRC6, BIVM, BLMH, BLOC1S3, BLVRA, BMPR2, BMS1, BNIP3L, BOD1L1, BOP1, BPTF, BRAF, BRD1, BRD2, BRD3, BRD4, BRIP1, BRPF1, BRWD1, BTF3, BUB1, BUD13, BYSL, BZW1, C1orf174, C1orf52, C2CD2L, C2CD3, C2CD4C, C2CD5, C9orf78, CAD, CAMK2G, CAMSAP1, CAMSAP2, CAMSAP3, CARHSP1, CARS1, CAV1, CBARP, CBLB, CBX3, CBX8, CBY1, CC2D1B, CCAR2, CCDC12, CCDC149, CCDC6, CCDC61, CCDC8, CCDC86, CCDC88A, CCDC9, CCNH, CCNK, CCNL1, CCNY, CCNYL1, CCT2, CCT4, CCZ1, CCZ1B, CD2AP, CD2BP2, CDC20, CDC23, CDC26, CDC37, CDC42BPB, CDC42EP3, CDC42SE1, CDC42SE2, CDC6, CDCA2, CDCA7, CDCA7L, CDH6, CDK1, CDK11A, CDK11B, CDK12, CDK13, CDK14, CDK17, CDK18, CDK2, CDK5RAP2, CDK7, CDKL5, CDKN1A, CDR2, CDYL, CEBPZ, CENPA, CENPF, CEP112, CEP135, CEP152, CEP170, CEP170B, CEP250, CEP43, CFDP1, CGNL1, CHAF1A, CHAF1B, CHAMP1, CHCHD3, CHD1, CHD3, CHD4, CHD9, CHERP, CHORDC1, CHTOP, CIAPIN1, CIC, CISD3, CIT, CLASP1, CLASP2, CLASRP, CLCC1, CLDN12, CLDN2, CLINT1, CLIP1, CLIP2, CLIP4, CLK3, CLSPN, CLTA, CLTC, CNKSR3, CNNM3, CNOT12, CNOT2, COASY, COBLL1, COIL, COL15A1, COPA, CPD, CPSF2, CPSF3, CPSF7, CREB1, CRIP2, CRK, CROCC, CRTC1, CRTC3, CRYBG1, CSDC2, CSDE1, CSRP1, CTCF, CTDP1, CTNNA1, CTNNAL1, CTNNB1, CTNND1, CTPS1, CTR9, CTSL, CTTN, CUL4B, CWC22, CWC25, CXADR, CYB5B, CYBRD1, CYFIP1, CYTH2, DAAM2, DARS1, DBN1, DBNL, DCAF1, DCAF12, DCAF15, DCAF6, DCBLD1, DCBLD2, DCDC2, DCLK1, DCP1A, DCP1B, DDA1, DDB2, DDX17, DDX18, DDX23, DDX24, DDX39A, DDX39B, DDX41, DDX42, DDX5, DDX54, DDX55, DENND2B, DENND4A, DENND4C, DENND5A, DEPDC1B, DEPDC5, DESI1, DFFA, DGCR8, DGKQ, DHX16, DHX8, DIDO1, DKC1, DLG5, DMTN, DMWD, DNAJC1, DNAJC17, DNAJC19, DNAJC5, DNM1L, DNMT1, DNTTIP1, DNTTIP2, DOCK5, DOCK7, DOCK9, DONSON, DOT1L, DPF2, DPP9, DPYSL2, DPYSL3, DPYSL5, DROSHA, DSN1, DST, DTL, DTNB, DTX2, DVL3, DYNC1I2, DYNC1LI1, DYNC1LI2, DYRK1A, EAF2, EAPP, EBAG9, ECT2, EDC3, EDC4, EEF1D, EEF1G, EEF2, EEF2K, EEPD1, EFHD2, EFNB1, EFR3A, EGFR, EHD4, EHMT2, EI24, EIF2A, EIF2AK4, EIF3A, EIF3B, EIF3C, EIF3CL, EIF3F, EIF4B, EIF4E, EIF4ENIF1, EIF4G1, EIF4G2, EIF4G3, EIF5, EIF5B, ELAC2, ELAVL1, ELF1, ELF4, ELFN2, ELOA, EMD, EML1, EML4, EMSY, ENO1, ENSA, EP400, EPB41L1, EPB41L2, EPB41L3, EPB41L5, EPHA2, EPN1, EPN2, EPS15L1, EPS8, ERBIN, ERC1, ERCC5, ERF, ERRFI1, ESCO2, ESF1, ESS2, ESYT1, ESYT2, ETV3, ETV6, EVA1A, EXOC2, EXOC7, EXOC8, EXOSC2, EXOSC5, EZH2, EZR, FAM110A, FAM117A, FAM117B, FAM53A, FAM53B, FAM53C, FAM76B, FARP1, FASN, FBL, FBXL20, FBXO10, FBXO28, FBXO42, FBXO46, FCHO2, FDX1, FGD6, FH, FHIP1B, FHOD1, FILIP1L, FIP1L1, FKBP15, FKBP5, FLCN, FLII, FLNA, FLNB, FLNC, FLRT3, FMNL3, FNBP1, FNBP1L, FNBP4, FNDC3B, FOSL2, FOXK1, FRA10AC1, FRMD4A, FRMD4B, FRMD6, FRMD8, FRYL, FSAF1, FUBP1, FXR2, G3BP1, G3BP2, GAB1, GAPDH, GAPVD1, GARS1, GAS2L1, GATAD2B, GBF1, GCFC2, GDI2, GEM, GFAP, GFPT1, GIGYF1, GIGYF2, GIT1, GIT2, GKAP1, GLCCI1, GMPR2, GMPS, GNAS, GNL2, GNL3L, GOLGA4, GOLGB1, GPATCH2L, GPATCH8, GPC4, GPI, GPKOW, GPRASP2, GPRIN1, GPS1, GPSM1, GRB10, GREM1, GRIP1, GRSF1, GSK3A, GSK3B, GTF2F2, GTF2I, GTF3C1, GTF3C2, GTF3C4, GTPBP1, GTPBP4, H1-10, H1-2, H1-3, H1-4, H1-5, H2AC18, H2AX, H2BC11, H2BC18, H3C15, H4C1, HABP4, HACE1, HAPSTR1, HARS2, HAT1, HAUS6, HAVCR1, HCFC1, HDAC1, HDAC2, HDAC4, HDAC5, HDAC7, HDGF, HDGFL2, HDLBP, HEATR6, HECTD1, HELLS, HERC1, HERC2, HERPUD2, HIRA, HIRIP3, HIVEP1, HIVEP2, HJURP, HLTF, HMG20A, HMGA1, HMGN1, HMGXB4, HNF1B, HNRNPA1, HNRNPA2B1, HNRNPA3, HNRNPC, HNRNPH1, HNRNPH2, HNRNPK, HNRNPM, HNRNPU, HNRNPUL1, HNRNPUL2, HOMER3, HPS5, HS1BP3, HSF1, HSP90AB1, HSPA9, HSPB1, HSPBP1, HSPD1, HSPH1, HTATSF1, HTT, HUWE1, ICE1, ID2, IFI16, IFT43, IFT54, IGF2BP2, IGF2BP3, IGF2R, IKBKB, IL6ST, ILF3, ILK, IMPDH2, INCENP, ING5, INO80B, INPP5E, INTS10, IQGAP1, IQSEC1, IREB2, IRF2BP1, IRF2BP2, IRF2BPL, IRS2, ISCU, ITGA3, ITGB1, ITPR3, ITPRID2, ITSN1, IVNS1ABP, IWS1, JCAD, JMJD1C, JPH1, JPT2, JUNB, KANK2, KANSL1, KAT5, KAT7, KATNA1, KBTBD11, KCTD3, KDM1A, KDM2A, KDM2B, KDM3B, KDM5C, KHDRBS1, KHSRP, KIAA0930, KIAA1143, KIAA1217, KIAA1671, KIDINS220, KIF11, KIF13A, KIF13B, KIF15, KIF18B, KIF1A, KIF1B, KIF1C, KIF23, KIF2C, KIF3B, KIF5B, KIFAP3, KIFC3, KLC1, KLC2, KLC4, KMT2A, KMT2B, KMT2D, KNOP1, KPNA6, KRI1, KRIT1, KRT18, KSR1, KTN1, LACTB, LAD1, LAMTOR1, LAP3, LARP1, LARP1B, LARP4, LARP4B, LARP6, LARP7, LASP1, LAYN, LBR, LCE3D, LCE3E, LEMD2, LEO1, LGALS1, LIG1, LIG3, LIMA1, LIMCH1, LIMK1, LIN37, LIPE, LLGL2, LMNA, LMNB1, LMNB2, LMO7, LNPK, LPAR1, LPIN1, LRCH3, LRCH4, LRFN4, LRRC47, LRRFIP1, LRRFIP2, LRWD1, LSM14A, LSP1, LSR, LUC7L, LUC7L2, LUZP1, LYAR, LYST, LZTS2, MACF1, MACROH2A1, MAD1L1, MADD, MAF1, MAGED2, MAGI3, MAP1B, MAP1S, MAP2K2, MAP2K3, MAP2K4, MAP2K7, MAP3K1, MAP3K2, MAP3K7, MAP7D1, MAP7D3, MAPK1, MAPK14, MAPK3, MAPK9, MAPKAP1, MAPRE3, MAPT, MARCKS, MARCKSL1, MARF1, MARK2, MARK3, MARVELD2, MAST2, MASTL, MATR3, MAVS, MBD1, MBD4, MCM2, MCM3, MCM4, MCM6, MCM7, MCM9, MCMBP, MDC1, MDH1, MDM4, MED1, MED14, MED19, MEF2A, MELK, MEPCE, MET, METTL1, MFAP1, MFF, MGA, MGMT, MIA3, MIB1, MIB2, MICAL1, MICAL3, MICALL1, MICALL2, MID1, MIDEAS, MIEF1, MIIP, MINDY3, MIOS, MITF, MKI67, MLF1, MLF2, MLLT1, MNAT1, MOB1B, MON2, MORC2, MPDZ, MPHOSPH10, MPHOSPH8, MPP7, MPRIP, MPST, MRE11, MRPS16, MRPS31, MSANTD2, MSH6, MSI1, MSL1, MSL3, MSN, MTA1, MTA2, MTA3, MTCL1, MTDH, MTFR1L, MTG2, MTMR1, MTMR10, MTMR12, MTMR2, MTMR3, MTMR6, MTMR9, MTOR, MTRR, MTUS1, MUS81, MVB12A, MVB12B, MVP, MYBBP1A, MYC, MYCBP2, MYH10, MYH9, MYL12A, MYL12B, MYL9, MYLK, MYO18A, MYO1C, MYO9B, MYOF, MZT2A, MZT2B, N4BP1, NAA38, NAB2, NADK, NANS, NAP1L1, NAP1L4, NAPRT, NARS1, NAV1, NAV3, NBAS, NBN, NCAPD2, NCAPD3, NCAPG, NCAPH, NCAPH2, NCBP1, NCBP3, NCK1, NCKIPSD, NCOA1, NCOA2, NCOA3, NCOA5, NCOR1, NCOR2, NDC1, NDE1, NDRG1, NEDD4L, NEK1, NEK6, NEK7, NEK9, NELFA, NELFE, NEO1, NF1, NFATC2IP, NFKB2, NHERF1, NHS, NHSL3, NIBAN1, NIN, NIPBL, NKTR, NMD3, NME1, NME2, NMT1, NOL8, NOLC1, NONO, NOP14, NOP56, NOP58, NOPCHAP1, NPDC1, NPM1, NSD1, NSD2, NSD3, NSFL1C, NSMCE2, NSMCE4A, NSRP1, NT5C2, NUCKS1, NUCLEOLIN, NUF2, NUFIP2, NUMA1, NUMB, NUMBL, NUP107, NUP153, NUP188, NUP210, NUP214, NUP35, NUP93, NUP98, OCIAD1, OGFR, OPTN, ORC1, OSBP, OSBPL10, OSBPL11, OSBPL3, OSBPL6, OSTF1, OTUD4, OTUD7B, OXR1, OXSR1, PA2G4, PABIR1, PABIR2, PACRGL, PACS1, PACSIN3, PAK2, PAK4, PALLD, PALS1, PAN3, PANK2, PAPOLG, PARD3, PARD3B, PARD6B, PARD6G, PARG, PARP10, PARP4, PATJ, PATL1, PAWR, PAXBP1, PAXX, PBK, PBRM1, PCBD1, PCBP1, PCBP2, PCF11, PCM1, PCNA, PCYT1B, PDCD11, PDCD4, PDCD5, PDCL, PDCL3, PDE1C, PDE8A, PDHA2, PDLIM2, PDLIM4, PDLIM7, PDPK1, PDS5A, PDS5B, PDXDC1, PDZD8, PEA15, PEAK1, PEPD, PEX1, PEX14, PFKFB2, PFKL, PFKM, PFKP, PGAM5, PGLS, PGRMC1, PHACTR1, PHACTR2, PHACTR4, PHC3, PHETA1, PHF11, PHF2, PHF3, PHF6, PHF8, PHIP, PHKA1, PHLDB1, PHLDB2, PHLPP2, PHRF1, PHYHIPL, PI4K2A, PI4K2B, PI4KA, PID1, PIEZO1, PIH1D1, PIK3CD, PIK3R4, PIKFYVE, PITPNB, PITPNM1, PKD2, PKM, PKMYT1, PKN1, PKN2, PKP2, PKP4, PLCB3, PLCD3, PLEC, PLEKHA2, PLEKHA5, PLEKHA7, PLEKHF2, PLEKHG2, PLEKHG3, PLEKHG4, PLEKHH2, PLEKHM3, PLEKHO1, PLK1, PLXDC2, PML, PMS2, PNISR, PNN, POGZ, POLA1, POLA2, POLDIP2, POLDIP3, POLR1F, POLR1G, POLR2A, POLR3E, POM121, POM121C, POP1, POU2F1, PPA2, PPFIA1, PPFIA3, PPFIBP1, PPHLN1, PPIA, PPIG, PPIL4, PPM1B, PPM1H, PPP1CB, PPP1R10, PPP1R11, PPP1R12A, PPP1R12C, PPP1R14A, PPP1R14B, PPP1R18, PPP1R35, PPP1R3D, PPP1R3F, PPP1R9A, PPP2R5A, PPP2R5D, PPP6R3, PRC1, PRDM2, PRICKLE1, PRICKLE2, PRKAA2, PRKAB1, PRKACA, PRKACB, PRKACG, PRKAR2A, PRKAR2B, PRKCA, PRKCD, PRKD2, PRKDC, PROSER2, PRP4K, PRPF31, PRPF38B, PRPF40A, PRPF40B, PRPF6, PRPSAP1, PRR12, PRR14, PRR35, PRR5, PRRT3, PSD3, PSIP1, PSMA3, PSMA5, PSMB5, PSMD11, PSMD2, PSMF1, PTBP1, PTBP3, PTDSS1, PTDSS2, PTGFRN, PTK2, PTK7, PTPN1, PTPN12, PTPN13, PTPN14, PTPN21, PTPN3, PTPRK, PTPRU, PUM1, PUM2, PUS1, PXN, PYGL, PYGO2, R3HDM1, RAB11FIP1, RAB11FIP2, RAB11FIP5, RAB18, RAB3IP, RABGAP1, RABGEF1, RACGAP1, RACK1, RAD18, RAD50, RAD54L2, RAF1, RAI14, RALGAPA1, RALGAPA2, RALGAPB, RALGPS2, RALY, RAN, RANBP1, RANBP10, RANBP2, RANBP3, RAPGEF1, RAPGEF2, RAPH1, RASA3, RASAL2, RASL11A, RASSF1, RASSF8, RB1, RBBP6, RBBP7, RBL1, RBL2, RBM10, RBM12B, RBM15, RBM15B, RBM17, RBM25, RBM26, RBM34, RBM39, RBM7, RBM8A, RBMS1, RBMX2, RCAN1, RCC1, RCC2, RECQL4, REEP3, REEP4, RELCH, REPS1, RERE, RETREG2, RETREG3, RFC1, RFFL, RFX7, RGL2, RGS10, RGS3, RHBDF2, RHPN2, RICTOR, RIF1, RILP, RIMS2, RIN1, RING1, RIPK2, RIPOR1, RIPOR3, RLIM, RMDN3, RNASEH1, RNASEH2A, RNF135, RNF169, RNF2, RNF213, RNF216, RNF34, RNH1, RNPC3, RNPS1, ROCK2, RPA1, RPL13, RPL18A, RPL22L1, RPL24, RPL28, RPL29, RPL4, RPL5, RPLP1, RPLP2, RPRD1B, RPS10, RPS16, RPS17, RPS20, RPS28, RPS3, RPS3A, RPS6KA1, RPS6KA3, RPS6KB1, RPS6KC1, RPS8, RPTOR, RRAS2, RRBP1, RREB1, RRM2, RRN3, RRP1, RRP1B, RRP7A, RRP8, RRP9, RSBN1, RSF1, RSL1D1, RSRC1, RSRC2, RUBCN, RUNX1, RUNX1T1, RUSC2, SAC3D1, SACK1D, SACK1G, SACK1H, SACS, SAE1, SAFB, SAFB2, SAMD4A, SAMHD1, SAP130, SAP30, SAP30BP, SAP30L, SAV1, SBF1, SBF2, SCAF1, SCAF11, SCAF8, SCAMP3, SCARF2, SCFD1, SCML2, SCRIB, SCRN2, SCYL3, SEC16A, SEC22B, SEC31A, SEC61B, SEMA6A, SENP3, SEPTIN10, SEPTIN2, SEPTIN7, SEPTIN8, SEPTIN9, SERBP1, SETD1A, SETD2, SETDB1, SF1, SF3B1, SF3B2, SFSWAP, SGPP1, SGTA, SGTB, SH2D4A, SH3BP1, SH3BP4, SH3BP5L, SH3D19, SH3GL1, SH3KBP1, SH3RF1, SHMT2, SHROOM2, SIK1, SIK3, SIN3A, SIPA1, SIPA1L3, SIRT1, SKP1, SLAIN2, SLC12A7, SLC16A1, SLC18A3, SLC20A1, SLC25A46, SLC26A6, SLC35B2, SLC35H1, SLC39A7, SLC4A1AP, SLC4A2, SLC4A4, SLC4A7, SLC7A6OS, SLC9A1, SLCO4A1, SLIRP, SLK, SLTM, SMAP2, SMARCA1, SMARCA4, SMARCA5, SMARCAD1, SMARCC1, SMARCC2, SMC4, SMG6, SMG8, SMG9, SMPD4, SMTN, SMTNL2, SNAP23, SNAPIN, SNIP1, SNRK, SNRPC, SNTB1, SNTB2, SNW1, SNX2, SNX27, SNX3, SOBP, SON, SORBS1, SORBS3, SORT1, SOWAHC, SP100, SP3, SPAG9, SPATA13, SPECC1L, SPEG, SPEN, SPHK2, SPICE1, SPINDOC, SPIRE1, SPIRE2, SPNS2, SPP1, SPTAN1, SPTBN1, SQSTM1, SRBD1, SRCAP, SRF, SRGAP1, SRGAP2, SRP14, SRRM1, SRRM2, SRRT, SRSF1, SRSF10, SRSF11, SRSF12, SRSF3, SRSF6, SRSF7, SRSF9, SSB, SSH2, SSR3, SSRP1, SSU72, STARD13, STAT1, STAT3, STIM1, STIM2, STK10, STK11IP, STK17A, STK24, STK25, STK3, STK39, STK4, STMN1, STOML2, STRIP1, STRN4, STT3B, STUB1, STX4, STX7, SUB1, SUDS3, SUGP1, SUN2, SUPT5H, SUPT6H, SURF2, SURF6, SUV39H1, SUV39H2, SUZ12, SVIL, SYAP1, SYDE2, SYMPK, SYNC, SYNE1, SYNE2, SYNGR2, SYNJ2, SYNM, SYNPO, SYNRG, SYTL4, SZRD1, TAB2, TAF12, TAF2, TAF7, TAGLN2, TANC1, TARS1, TASOR, TASOR2, TBC1D1, TBC1D10B, TBC1D14, TBC1D15, TBC1D2, TBC1D22B, TBC1D4, TBC1D9B, TCF20, TCOF1, TCP11L1, TEPSIN, TERF2, TERF2IP, TFAP4, TFPT, TGS1, THOC2, THOC5, THRAP3, THSD1, THUMPD1, TIMELESS, TIMM8A, TJAP1, TJP1, TJP2, TKT, TLN1, TMEM131, TMEM184B, TMEM40, TMPO, TMX1, TNFAIP1, TNFAIP3, TNFRSF10B, TNRC6C, TNS1, TNS2, TNS3, TOB2, TOM1, TOM1L1, TOMM34, TOMM70, TONSL, TOP2A, TOP2B, TOPORS, TOR1AIP1, TP53, TP53BP1, TP53BP2, TP53I11, TPD52L2, TPR, TPX2, TRA2A, TRA2B, TRAFD1, TRAPPC10, TRAPPC14, TRIM11, TRIM24, TRIM25, TRIM28, TRIM33, TRIM47, TRIM5, TRIO, TRIP10, TRIP12, TRMT112, TRMT1L, TRPS1, TRRAP, TSC1, TSC2, TSC22D4, TSNAX, TSSC4, TTC28, TTC7A, TTN, TUBA1B, TUBB4B, TUBGCP5, TUSC2, TXNL1, U2AF2, U2SURP, UBA1, UBAC1, UBAP2L, UBE2J1, UBE2O, UBE4B, UBR4, UBR5, UBTF, UBXN7, UCHL3, UCK2, UCKL1, UFD1, UHRF1, ULK1, UNC13B, UNK, UPF1, UPP1, UQCRC1, URI1, USB1, USF1, USO1, USP10, USP14, USP15, USP20, USP24, USP28, USP32, USP36, USP39, USP47, USP6, USP8, USP9X, USP9Y, UTP11, UTP20, UVRAG, VAMP4, VASP, VAT1, VCL, VCP, VCPIP1, VDAC1, VDAC2, VGF, VIM, VIRMA, VPS13B, VPS13D, VPS26A, VPS26B, VPS35, VRK3, WAC, WASHC2A, WASHC2C, WBP11, WDCP, WDFY3, WDHD1, WDR11, WDR13, WDR20, WDR26, WDR37, WDR43, WDR44, WDR46, WDR47, WDR55, WDR59, WDR7, WDR70, WDR77, WDR91, WFS1, WIPF2, WIZ, WTIP, WWC1, WWC2, WWC3, WWTR1, XPC, XPO4, XRCC6, XRN2, YAP1, YEATS2, YLPM1, YRDC, YTHDC1, ZBTB21, ZBTB7A, ZBTB9, ZC3H13, ZC3H14, ZC3H18, ZC3H4, ZC3HAV1, ZC3HAV1L, ZC3HC1, ZCCHC2, ZCCHC8, ZDHHC23, ZDHHC5, ZEB1, ZFAND3, ZFAND5, ZFC3H1, ZFP36L1, ZFP91, ZFR, ZFYVE19, ZHX3, ZMYM2, ZMYM3, ZMYM4, ZMYND8, ZNF106, ZNF22, ZNF276, ZNF316, ZNF318, ZNF395, ZNF444, ZNF512B, ZNF609, ZNF622, ZNF638, ZNF644, ZNF655, ZNF668, ZNF672, ZNF687, ZNF830, ZNHIT2, ZNRF2, ZPR1, ZSCAN18, ZSCAN29, ZSWIM8, ZYX, ZZEF1

Column: mmc1.xlsx-PhosphoNOverexpressionFull-Gene_Name
Genes (1744): AAK1, ABCB1, ABCC1, ABCC3, ABCC4, ABCC5, ABCF1, ABI1, ABI2, ABL1, ABL2, ABLIM1, ABLIM3, ABR, ACACA, ACAP2, ACAT1, ACBD4, ACIN1, ACLY, ACSS2, ACTB, ACTL6A, ACTN1, ACTN4, ACTR8, ADAM17, ADAM9, ADAR, ADCY6, ADD1, ADD3, ADGRG1, ADGRG6, ADGRL2, ADNP, ADRM1, AEBP2, AFAP1, AFDN, AFF4, AFTPH, AHCTF1, AHDC1, AHNAK, AHSG, AIFM1, AJUBA, AK2, AKAP1, AKAP11, AKAP12, AKAP13, AKT1, AKT1S1, AKTIP, ALDOA, ALKBH5, ALPK2, ALYREF, AMOTL2, AMPD2, ANAPC1, ANK2, ANK3, ANKIB1, ANKLE2, ANKRD13D, ANKRD17, ANKS1A, ANLN, ANO8, ANXA1, ANXA2, ANXA4, AP3B1, AP3B2, AP3D1, APBB2, APC, APEH, API5, APOOL, APPL1, AQP1, ARFGAP1, ARFGAP2, ARFGEF1, ARFGEF2, ARFIP1, ARGLU1, ARHGAP1, ARHGAP10, ARHGAP21, ARHGAP23, ARHGAP29, ARHGAP31, ARHGAP32, ARHGAP5, ARHGEF11, ARHGEF17, ARHGEF18, ARHGEF2, ARHGEF28, ARHGEF39, ARHGEF40, ARHGEF5, ARHGEF7, ARID1A, ARID4B, ARK2N, ARL6IP4, ARL6IP6, ARLN, ARMCX3, ARPC5L, ARRB1, ASAP1, ASXL2, ATAD2, ATF2, ATF7IP, ATG2B, ATG4B, ATN1, ATP10D, ATP13A3, ATP2A2, ATP2B1, ATP7A, ATP8B3, ATRX, ATXN1, ATXN2, ATXN2L, AXIN1, BABAM1, BACC1, BAD, BAG2, BAG3, BAIAP2, BAIAP2L1, BASP1, BAZ1A, BAZ1B, BAZ2A, BBX, BCAM, BCAS3, BCKDHA, BCKDK, BCL10, BCL2L12, BCL9, BCL9L, BCLAF1, BCLAF3, BET1, BET1L, BICC1, BICD2, BIN1, BIVM, BLOC1S3, BLTP1, BLTP3B, BLVRA, BMP2K, BMPR2, BMS1, BNIP2, BOD1L1, BOK, BOP1, BRAF, BRD1, BRD2, BRD3, BRD4, BRD8, BRPF1, BUD13, BYSL, C19orf33, C1orf35, C1orf52, C2CD5, C9orf78, CACNB3, CAD, CALD1, CALU, CAMKK1, CAMSAP1, CAMSAP2, CAMSAP3, CAP1, CAPG, CARHSP1, CARMIL1, CARS1, CASC3, CASKIN2, CAST, CAV1, CAV2, CBARP, CBFB, CBX3, CBX5, CBX8, CBY1, CCAR1, CCAR2, CCDC12, CCDC149, CCDC6, CCDC61, CCDC8, CCDC85C, CCDC86, CCDC88A, CCDC9, CCM2, CCNH, CCNK, CCNL1, CCNT2, CCNY, CCNYL1, CCZ1, CCZ1B, CD276, CD2AP, CD2BP2, CDC23, CDC25B, CDC26, CDC37, CDC40, CDC42BPB, CDC42SE2, CDC5L, CDH6, CDHR2, CDK11A, CDK11B, CDK12, CDK13, CDK14, CDK16, CDK17, CDK18, CDK2, CDK3, CDK5RAP2, CDK7, CDKN2AIP, CDYL, CEBPZ, CENPA, CENPF, CENPU, CEP112, CEP135, CEP152, CEP170, CEP170B, CEP43, CEP68, CEP95, CERT1, CFAP418, CFDP1, CGNL1, CHAF1A, CHAF1B, CHAMP1, CHCHD6, CHD1, CHD2, CHD3, CHD4, CHD7, CHD8, CHD9, CHERP, CHMP2B, CHMP3, CHORDC1, CIAPIN1, CIC, CIP2A, CIRSR, CIT, CKB, CLASP1, CLASP2, CLASRP, CLDN2, CLEC16A, CLGN, CLINT1, CLIP2, CLIP4, CLK3, CLK4, CLMN, CLTC, CNNM3, CNOT12, CNOT2, CNOT3, CNP, COASY, COBLL1, COPRS, COX16, COX6C, CPD, CPEB4, CPNE3, CPSF2, CPSF3, CREB1, CROCC, CRTC1, CRYBG1, CSRP1, CSTF2, CTNNA1, CTNNAL1, CTNNB1, CTNND1, CTPS1, CTR9, CTTN, CTTNBP2, CTTNBP2NL, CUL4A, CUL7, CUL9, CUX1, CWC22, CWC25, CXADR, CYB5B, CYBRD1, CYS1, DAB2IP, DAPK1, DBN1, DBNL, DBR1, DCAF1, DCAF10, DCAF15, DCAF6, DCBLD2, DCLK1, DCP1A, DCP1B, DCP2, DCTN2, DDA1, DDB2, DDI2, DDX1, DDX10, DDX17, DDX23, DDX24, DDX39B, DDX41, DDX42, DDX5, DDX50, DDX54, DDX55, DEAF1, DEK, DENND1A, DENND4A, DENND4C, DENND5B, DENR, DEPDC5, DFFA, DGCR8, DHX16, DHX37, DHX8, DIDO1, DIS3L2, DKC1, DLG5, DLGAP4, DMTN, DMWD, DMXL2, DNAJC1, DNAJC17, DNAJC19, DNAJC2, DNAJC5, DNM1L, DNMT1, DNTTIP2, DOCK10, DOCK5, DOCK6, DOCK7, DOCK9, DOP1A, DOT1L, DPF2, DPYSL2, DPYSL3, DROSHA, DST, DTNB, DTX3L, DYNC1H1, DYNC1LI1, DYNC1LI2, E2F8, EAF1, EAPP, EBAG9, EDC3, EDC4, EEF1D, EEF1G, EEF2K, EEPD1, EFHD2, EFR3A, EHBP1, EHBP1L1, EHMT2, EIF2A, EIF2AK3, EIF2AK4, EIF2B4, EIF3B, EIF3C, EIF3CL, EIF3F, EIF3G, EIF4B, EIF4ENIF1, EIF4G1, EIF4G2, EIF4G3, EIF5, EIF5B, EIPR1, ELAVL1, ELF1, ELF4, ELOA, EMD, EML3, EML4, EMSY, ENO1, ENOX2, ENPP1, ENSA, EPB41, EPB41L1, EPB41L2, EPB41L3, EPB41L4A, EPB41L5, EPHA2, EPN2, EPS15, EPS15L1, EPS8, EPS8L2, ERBIN, ERC1, ERCC5, ERCC6, ERF, ERRFI1, ESF1, ESYT2, EVA1A, EVA1B, EXD2, EXOC4, EXOSC2, EXOSC5, EZH2, FAM169A, FAM53C, FAM76B, FARP1, FASN, FAT4, FBL, FBXL20, FBXO10, FBXO42, FCHO2, FCRL3, FHIP1B, FHOD1, FIP1L1, FKBP15, FKBP3, FKBP5, FLCN, FLII, FLNA, FLNB, FLNC, FMNL2, FNBP1, FNBP1L, FNDC3A, FNDC3B, FOSL2, FOXK1, FRA10AC1, FRMD4B, FRMD6, FRYL, FSD1, FUBP1, FUBP3, FXR2, FYTTD1, G3BP1, G3BP2, GAB1, GALNT7, GAPDH, GARRE1, GAS2L1, GATAD2B, GBF1, GCN1, GDI2, GFPT1, GGA3, GGCX, GIGYF1, GIGYF2, GIT1, GLCCI1, GLI3, GLYR1, GMPR2, GMPS, GNB2, GNL1, GNL2, GOLGA4, GOLM2, GORASP1, GORASP2, GPATCH8, GPI, GPKOW, GPRIN1, GPS1, GPSM2, GRAMD1B, GRB7, GSK3A, GTF2I, GTF3C1, GTF3C2, GTF3C4, GTPBP1, GZF1, H1-10, H1-2, H1-3, H1-4, H2AC11, H2AC14, H2AX, H4C1, HABP4, HACE1, HADHA, HARS2, HAUS6, HCFC1, HDAC1, HDAC2, HDAC4, HDAC7, HDGF, HDGFL2, HDLBP, HEATR1, HECTD1, HELZ2, HERC1, HERC2, HERPUD2, HEXIM2, HIRIP3, HJURP, HLTF, HMG20A, HMGA1, HMGCS1, HMGN1, HMGXB4, HNF1B, HNRNPA1, HNRNPA2B1, HNRNPA3, HNRNPC, HNRNPD, HNRNPDL, HNRNPH1, HNRNPK, HNRNPM, HNRNPU, HNRNPUL1, HNRNPUL2, HPS5, HSF1, HSP90AB1, HSPA4, HSPA8, HSPB1, HSPBP1, HSPD1, HSPH1, HTATSF1, HTT, HUWE1, ICE1, IER3, IGDCC4, IGF2BP2, IGF2BP3, IGF2R, IGFBP3, IL1RAP, ILF3, ILKAP, IMMT, IMPDH2, INCENP, INF2, INO80B, INPP5F, INPPL1, INTS10, INVS, IQGAP1, IQSEC1, IQSEC2, IREB2, IRF2BP1, IRF2BP2, IRF2BPL, IRS2, ISCU, ITGA3, ITPR3, ITPRID2, ITSN2, IVNS1ABP, IWS1, JADE3, JDP2, JMJD1C, JOSD1, JPH1, JUN, JUNB, JUND, JUP, KANK1, KANK2, KANSL1, KAT7, KATNA1, KAZN, KBTBD11, KDM1B, KDM3B, KDM5A, KDM5C, KHDRBS1, KHNYN, KHSRP, KIAA0319L, KIAA0930, KIAA1143, KIAA1191, KIAA1217, KIAA1671, KIDINS220, KIF13A, KIF13B, KIF15, KIF18B, KIF1A, KIF1C, KIF21A, KIF23, KIF27, KIF2A, KIFAP3, KIFC1, KIFC3, KLC1, KLC2, KLC3, KLC4, KMT2A, KMT2B, KMT2C, KMT2D, KPNA3, KPNA6, KRI1, KRT18, KTN1, LARP1, LARP1B, LARP4, LARP4B, LARP7, LASP1, LATS1, LAYN, LBR, LEMD2, LENG1, LEO1, LGALS1, LIG1, LIG3, LIMA1, LIMCH1, LIMD2, LIN37, LIN54, LIPE, LLGL2, LMNA, LMNB1, LMNB2, LMO7, LPIN1, LRBA, LRCH3, LRCH4, LRFN4, LRP4, LRRC47, LRRC8A, LRRFIP1, LRWD1, LSM14A, LSR, LUC7L, LUC7L2, LUZP1, LYAR, LYSMD2, MACC1, MACF1, MACROH2A1, MAD1L1, MAD2L1BP, MAFK, MAGED2, MAGI3, MAJIN, MAP1B, MAP1S, MAP2, MAP2K2, MAP2K4, MAP3K1, MAP3K2, MAP3K3, MAP3K7, MAP7, MAP7D1, MAP7D3, MAPK1, MAPKAP1, MAPRE3, MAPT, MARCKS, MARCKSL1, MARF1, MARK2, MARK3, MARVELD2, MAST2, MAST4, MASTL, MATR3, MAVS, MB21D2, MBD1, MCM3, MCM4, MCM6, MCMBP, MCRIP2, MDC1, MDH1, MDN1, MECP2, MED1, MED13, MED15, MED19, MELK, MEPCE, METTL14, MFAP1, MGMT, MIA3, MIB1, MIB2, MICAL3, MICALL1, MICALL2, MIDEAS, MISP, MKI67, MLF1, MLF2, MLH1, MLLT6, MNAT1, MORC2, MPDZ, MPHOSPH10, MPHOSPH8, MPP7, MPRIP, MRE11, MRPS31, MRTFA, MRTFB, MSANTD2, MSH6, MSL1, MSL3, MTA1, MTA2, MTA3, MTCL1, MTCL2, MTDH, MTFR1L, MTM1, MTMR1, MTMR10, MTMR3, MTMR9, MTOR, MTSS2, MVP, MXRA7, MYBBP1A, MYCBP2, MYEF2, MYH10, MYH9, MYO18A, MYO1C, MYO1E, MYO9A, MYO9B, MYOF, MZT2A, MZT2B, N4BP1, NAA10, NAA38, NAB2, NAF1, NAP1L4, NAPRT, NAV1, NAV3, NBAS, NBEAL2, NBN, NCAPG, NCAPH2, NCBP1, NCBP3, NCK1, NCKAP5L, NCKIPSD, NCOA2, NCOA3, NCOA5, NCOR1, NCOR2, NDC1, NDRG1, NDRG2, NECTIN2, NEDD4L, NEIL2, NEK1, NELFA, NELFE, NEO1, NF1, NF2, NFATC2IP, NFIC, NFKB2, NFYA, NHERF1, NHS, NHSL1, NHSL3, NIPBL, NKTR, NMD3, NOC2L, NOL8, NOL9, NOLC1, NONO, NOP14, NOP56, NOP58, NOPCHAP1, NOS1AP, NPM1, NR2C2, NRBP2, NRDC, NSF, NSFL1C, NSRP1, NSUN2, NUCB1, NUCKS1, NUCLEOLIN, NUDC, NUF2, NUFIP2, NUMA1, NUMB, NUMBL, NUP107, NUP153, NUP155, NUP160, NUP188, NUP210, NUP214, NUP35, NUP88, NUP93, NUP98, OBI1, OCIAD2, OGFR, OSBP, OSBPL10, OSBPL11, OSBPL3, OSBPL8, OSTF1, OTUD4, OTUD7B, OXSR1, PA2G4, PABIR1, PABIR2, PABPN1, PACRGL, PACS1, PAGR1, PAK2, PAK4, PALLD, PALM, PALM2AKAP2, PALM3, PALS1, PAPOLA, PARD3, PARD6B, PARG, PARP4, PARVA, PATJ, PATL1, PAXBP1, PAXX, PBRM1, PCBP1, PCDH7, PCF11, PCM1, PDCD11, PDCD4, PDCD5, PDCL, PDCL3, PDE8A, PDHA2, PDLIM2, PDLIM4, PDLIM7, PDPK1, PDS5A, PDS5B, PDXDC1, PDZD8, PEA15, PEAK1, PEAR1, PELP1, PEPD, PEX10, PFKFB2, PFKL, PFKM, PFKP, PGAM5, PGM1, PGM2, PGM3, PGRMC1, PGRMC2, PHACTR2, PHACTR4, PHF2, PHF20L1, PHF3, PHF6, PHIP, PHKA1, PHLDB1, PHLDB2, PHRF1, PI4KA, PIEZO1, PIKFYVE, PITPNB, PITPNM1, PKD2, PKMYT1, PKN1, PKN2, PKP2, PKP3, PKP4, PLCB3, PLCD3, PLCL2, PLEC, PLEKHA1, PLEKHA2, PLEKHA5, PLEKHA6, PLEKHA7, PLEKHF2, PLEKHG2, PLEKHG3, PLEKHG4, PLEKHH2, PLIN3, PLXDC2, PML, PNISR, PNKP, PNN, PNPO, POGZ, POLA1, POLA2, POLDIP2, POLDIP3, POLR1F, POLR2A, POLR3E, POM121, POM121C, POP1, POU2F1, PPFIA1, PPFIA3, PPFIBP1, PPFIBP2, PPHLN1, PPIA, PPIG, PPIL4, PPIP5K1, PPIP5K2, PPL, PPM1B, PPM1D, PPM1H, PPP1CB, PPP1R10, PPP1R11, PPP1R12A, PPP1R12C, PPP1R13L, PPP1R14A, PPP1R3D, PPP1R8, PPP1R9A, PPP1R9B, PPP2R5A, PPP2R5D, PPP4R2, PPP4R3A, PPP6R1, PPP6R3, PRCC, PRDM2, PRICKLE2, PRKAA2, PRKAB1, PRKAB2, PRKACA, PRKAG2, PRKAR2A, PRKAR2B, PRKCA, PRKCD, PRKCI, PRKD1, PRKD2, PRKD3, PRKDC, PRMT3, PROSER2, PRP4K, PRPF38B, PRPF4, PRPF40A, PRPF40B, PRPSAP1, PRR5, PRRC2C, PRRT3, PSIP1, PSMA3, PSMA5, PSMD1, PSMD11, PSMD8, PSMF1, PTBP1, PTBP3, PTDSS2, PTGFRN, PTK2, PTK2B, PTK7, PTPN1, PTPN12, PTPN13, PTPN14, PTPN2, PTPN21, PTPN3, PTPRK, PTTG1, PUM1, PUM2, PUS1, PXN, PYGO2, QARS1, QSOX2, R3HDM2, RAB11FIP1, RAB11FIP2, RAB11FIP5, RAB18, RAB3IP, RABGAP1, RABGEF1, RABL6, RAD18, RAD23B, RAF1, RALBP1, RALGAPA1, RALGAPA2, RALGPS2, RALY, RANBP10, RANBP2, RANBP3, RANBP9, RAP1GAP, RAPGEF2, RAPH1, RASA4, RASA4B, RAVER1, RB1, RB1CC1, RBBP6, RBM10, RBM12B, RBM15, RBM15B, RBM17, RBM25, RBM26, RBM27, RBM33, RBM34, RBM39, RBM5, RBM8A, RBMS1, RBMX2, RBMXL2, RCAN3, RCC1, RCC2, RCHY1, RCOR2, RCOR3, RECQL4, RECQL5, REEP3, REEP4, RELCH, REPS1, RERE, REST, RETREG2, RETREG3, RFC1, RFC2, RFTN1, RGS12, RGS3, RHBDF2, RHPN2, RIC8A, RICTOR, RIF1, RILP, RIN1, RING1, RIOK1, RLIM, RMDN3, RNF169, RNF20, RNF216, RNPC3, RNPS1, ROCK1, ROCK2, RPAP1, RPL18A, RPL22L1, RPL27A, RPL28, RPLP1, RPRD1B, RPRD2, RPS10, RPS11, RPS14, RPS27, RPS3, RPS3A, RPS6KA1, RPS6KA3, RPS6KB1, RPS6KC1, RPS8, RPTOR, RRAS2, RRBP1, RREB1, RRM2, RRP1B, RRP7A, RRP8, RRP9, RSF1, RSRC1, RSRC2, RTCA, RUBCN, RUNX1, RYBP, SAAL1, SAC3D1, SACK1G, SACK1H, SAFB, SAFB2, SAMD4A, SAMHD1, SAP130, SAP30BP, SAP30L, SASH1, SBF1, SCAF1, SCAF11, SCAF4, SCAF8, SCAMP2, SCAMP3, SCAP, SCARF2, SCEL, SCG5, SCML2, SCRIB, SDC1, SEC14L1, SEC16A, SEC22B, SEC31A, SEC61B, SEMA4B, SEMA6A, SENP3, SEPTIN2, SEPTIN7, SEPTIN9, SERBP1, SET, SETD2, SF1, SF3A1, SF3B1, SF3B2, SFMBT1, SGPP1, SGTA, SH2D4A, SH2D5, SH3BP1, SH3BP4, SH3BP5L, SH3D19, SH3KBP1, SH3PXD2B, SH3RF1, SHROOM2, SHROOM3, SIK1, SIK3, SIN3A, SIPA1, SIPA1L1, SIPA1L3, SIRT1, SKIC2, SKP1, SLAIN2, SLC12A4, SLC12A7, SLC16A3, SLC20A1, SLC20A2, SLC25A46, SLC26A6, SLC30A1, SLC35B2, SLC38A1, SLC38A10, SLC39A7, SLC44A3, SLC4A1AP, SLC4A2, SLC4A4, SLC4A7, SLC6A15, SLC7A11, SLC7A6OS, SLC8A1, SLC9A1, SLIRP, SLTM, SLU7, SMARCA1, SMARCA4, SMARCA5, SMARCAD1, SMARCC1, SMARCC2, SMC4, SMG6, SMG8, SNAP23, SNAPIN, SND1, SNIP1, SNRNP27, SNTB1, SNTB2, SNW1, SNX1, SNX16, SNX2, SNX3, SON, SORBS3, SORT1, SOS1, SOX5, SOX6, SP100, SPAG1, SPAG7, SPAG9, SPDL1, SPECC1, SPECC1L, SPEG, SPEN, SPICE1, SPINDOC, SPIRE1, SPIRE2, SPNS2, SPP1, SPTAN1, SPTBN1, SQSTM1, SRCAP, SRF, SRFBP1, SRRM1, SRRM2, SRRT, SRSF1, SRSF10, SRSF11, SRSF12, SRSF2, SRSF3, SRSF5, SRSF6, SRSF7, SRSF9, SSB, SSR3, SSRP1, SSU72, STARD13, STAT1, STAT3, STBD1, STIM1, STIP1, STK10, STK11IP, STK24, STK25, STK3, STK39, STK4, STMN1, STRIP1, STRN, STRN3, STRN4, STT3B, STUB1, STX4, STXBP5, SUB1, SUCO, SUDS3, SUGP1, SUN2, SUPT5H, SUPT6H, SURF2, SURF6, SUZ12, SVIL, SYDE2, SYMPK, SYNC, SYNE1, SYNE2, SYNPO, SYNRG, SYTL1, SZRD1, TAB2, TACC2, TAF12, TAF2, TAGLN2, TARS1, TASOR2, TBC1D1, TBC1D10B, TBC1D14, TBC1D15, TBC1D2, TBC1D5, TBC1D9B, TCF20, TCOF1, TCP1, TCP11L1, TERF2, TERF2IP, TFAP4, TFDP1, TFIP11, TFPT, TGOLN2, TGS1, THOC1, THOC2, THOC5, THRAP3, THUMPD1, TIMELESS, TJAP1, TJP1, TJP2, TJP3, TLE1, TLN1, TLN2, TMCC1, TMEM115, TMEM131, TMEM177, TMEM40, TMEM87A, TMF1, TMOD3, TMPO, TMSB10, TMX1, TNFAIP3, TNS1, TNS2, TNS3, TOM1L1, TOMM34, TOMM70, TONSL, TOP2A, TOP2B, TOR1AIP1, TP53BP1, TP53BP2, TP53I11, TPD52L2, TPM1, TPR, TPX2, TRA2A, TRA2B, TRAFD1, TRAPPC10, TRIM11, TRIM24, TRIM25, TRIM28, TRIM33, TRIM47, TRIO, TRIP12, TRPS1, TSC2, TSC22D4, TSLIG2, TSSC4, TTBK1, TTC7A, TTC7B, TUBA1A, TUFT1, TUSC2, TXNL1, U2AF2, U2SURP, UBA1, UBAC1, UBAP2L, UBE2J1, UBE2O, UBE4B, UBR4, UBR5, UBTF, UFD1, UFL1, UIMC1, ULK1, UNC93B1, UNG, UNK, UQCRC1, USF1, USO1, USP10, USP14, USP16, USP20, USP24, USP32, USP34, USP39, USP42, USP6, USP8, USP9X, USP9Y, UTP14A, UTP18, UTP20, UTP3, VAMP4, VAPB, VCAN, VCL, VCP, VCPIP1, VDAC1, VDAC2, VGF, VGLL4, VIM, VIPAS39, VIRMA, VPS13C, VPS13D, VPS16, VPS4B, VPS50, VRK3, WAC, WAPL, WASHC2A, WASHC2C, WBP1L, WDCP, WDR11, WDR12, WDR13, WDR20, WDR26, WDR33, WDR37, WDR43, WDR44, WDR46, WDR48, WDR55, WDR7, WDR74, WDR75, WDR77, WFS1, WWC1, WWC2, WWC3, WWP2, WWTR1, XPC, XPO4, XRCC1, XRCC6, XRN2, YAP1, YBX3, YEATS2, YES1, YJU2B, YLPM1, YRDC, YTHDC1, YY1, ZBTB17, ZBTB21, ZBTB7A, ZC3H11A, ZC3H11B, ZC3H13, ZC3H14, ZC3H18, ZC3H4, ZC3H8, ZC3HAV1, ZC3HC1, ZCCHC8, ZDHHC5, ZEB1, ZFC3H1, ZFP36L1, ZFP91, ZFR, ZFYVE19, ZKSCAN1, ZMYM2, ZMYM3, ZMYM4, ZMYND8, ZNF106, ZNF22, ZNF280C, ZNF281, ZNF316, ZNF318, ZNF592, ZNF608, ZNF609, ZNF638, ZNF655, ZNF668, ZNF687, ZNF740, ZNF830, ZNHIT6, ZSCAN29, ZYX, ZZZ3
